Gene lists read by software from the paper's tables and supplementary files (Rummagene). Names were converted to human gene symbols, whatever the organism studied; row order is not kept.

Genes (23): AKT1 APCDD1 B2M BCL11B BCL2 BCL2L1 CCNA1 CCND1 CCNE2 CDK2 CDK4 CDK6 CDKN2A ERBB2 ID2 JARID2 LMNB1 MCL1 MEIS1 MYC NKX2-2 NR0B1 STEAP1
Column: 12943_2024_Article_2115.nxml-Table_1-Gene

Paper: PMC11453018
